Paper: PMC9637086
Source: Rummagene, which extracts columns of genes from supplementary tables. Genes are given as human symbols even where the study used another organism, and not in the table's order.

Column: 41598_2022_23176_MOESM5_ESM.xlsx-Compound-OR-Unnamed_3
Caption: The datasets generated and analysed during the current study are available in the Table **S1**  Supplementary Information 5
Genes (66): OR10A6 OR10G3 OR10G4 OR10G7 OR10G9 OR10J5 OR10S1 OR11A1 OR11H4 OR11H6 OR11H7 OR1A1 OR1A2 OR1C1 OR1D2 OR1D4 OR1D5 OR1G1 OR1L3 OR2A25 OR2A7 OR2AG1 OR2AT4 OR2B11 OR2B3 OR2C1 OR2G2 OR2J2 OR2J3 OR2M2 OR2M4 OR2M7 OR2T10 OR2T34 OR2T4 OR2W1 OR3A1 OR4D6 OR4D9 OR4E2 OR4Q3 OR51E1 OR51E2 OR51I2 OR51L1 OR52B2 OR52D1 OR52E1 OR52L1 OR56A1 OR56A4 OR56A5 OR5A1 OR5A2 OR5AC2 OR5AN1 OR5B17 OR5K1 OR5P3 OR6P1 OR7C1 OR7D4 OR8B3 OR8D1 OR8K3 OR9Q2

Column: 41598_2022_23176_MOESM5_ESM.xlsx-Compound-OR-Unnamed_6
Caption: The datasets generated and analysed during the current study are available in the Table **S1**  Supplementary Information 5
Genes (47): OR10A4 OR10G9 OR10H3 OR10J5 OR10P1 OR11G2 OR11H4 OR11H6 OR11L1 OR12D3 OR1A1 OR2A25 OR2C1 OR2D2 OR2L13 OR2L2 OR2V1 OR2W1 OR51E1 OR51E2 OR52A5 OR52B4 OR52E4 OR52E8 OR52I2 OR52L1 OR52M1 OR52R1 OR56A3 OR56A4 OR56A5 OR5AR1 OR5AU1 OR5D16 OR5P3 OR6A2 OR6N1 OR7A17 OR7A5 OR7C1 OR8A1 OR8B12 OR8B8 OR8G5 OR8I2 OR8J3 OR8K3

Column: 41598_2022_23176_MOESM10_ESM.xlsx-Sheet1-Table_S6_Number_of_chemical_predicted_to_be_active_on_olfactory_receptors_based_on_the_external_set_of_69_chemicals_from_the_DREAM_challenge
Caption: only compared their prediction to our model’s result for 23 olfactory receptors (supplementary Table **S6**)  Supplementary Information 10
Genes (22): OR10G3 OR10G7 OR1A2 OR1C1 OR1D2 OR1G1 OR2B11 OR2C1 OR2G2 OR2J2 OR2J3 OR2M4 OR2T10 OR2T34 OR2W1 OR4Q3 OR51E1 OR51L1 OR52D1 OR5AC2 OR5K1 OR5P3

Column: 41598_2022_23176_MOESM8_ESM.xlsx-Sheet_1_-_Table_S4_Confidence_S-Table_S4_Confidence_Score
Caption: receptor i.e., the possible relation between odor notes and receptors, was computed (supplementary Table **S4**)  Supplementary Information 8
Genes (95): OR10A4 OR10A6 OR10G3 OR10G4 OR10G7 OR10G9 OR10H3 OR10J5 OR10P1 OR10S1 OR11A1 OR11G2 OR11H4 OR11H6 OR11H7 OR11L1 OR12D3 OR1A1 OR1A2 OR1C1 OR1D2 OR1D4 OR1D5 OR1G1 OR1L3 OR2A25 OR2A7 OR2AG1 OR2AT4 OR2B11 OR2B3 OR2C1 OR2D2 OR2G2 OR2J2 OR2J3 OR2L13 OR2L2 OR2M2 OR2M4 OR2M7 OR2T10 OR2T34 OR2T4 OR2V1 OR2W1 OR3A1 OR4D6 OR4D9 OR4E2 OR4Q3 OR51E1 OR51E2 OR51I2 OR51L1 OR52A5 OR52B2 OR52B4 OR52D1 OR52E1 OR52E4 OR52I2 OR52L1 OR52M1 OR52R1 OR56A1 OR56A3 OR56A4 OR56A5 OR5A1 OR5A2 OR5AC2 OR5AN1 OR5AR1 OR5AU1 OR5B17 OR5D16 OR5K1 OR5P3 OR6A2 OR6N1 OR6P1 OR7A17 OR7A5 OR7C1 OR8A1 OR8B12 OR8B3 OR8B8 OR8D1 OR8G5 OR8I2 OR8J3 OR8K3 OR9Q2

Column: 41598_2022_23176_MOESM7_ESM.xlsx-Sheet_1_-_Table_S3_score_GNN_by-Table_S3_score_GNN_by_OR
Caption: Looking on the GCN model performance for each OR (Table **S3**)  Supplementary Information 7
Genes (97): OR10A4 OR10A6 OR10G3 OR10G4 OR10G7 OR10G9 OR10H3 OR10J5 OR10P1 OR10S1 OR11A1 OR11G2 OR11H4 OR11H6 OR11H7 OR11L1 OR12D3 OR1A1 OR1A2 OR1C1 OR1D2 OR1D4 OR1D5 OR1G1 OR1L3 OR2A25 OR2A7 OR2AG1 OR2AT4 OR2B11 OR2B3 OR2C1 OR2D2 OR2G2 OR2J2 OR2J3 OR2L13 OR2L2 OR2M2 OR2M4 OR2M7 OR2T10 OR2T34 OR2T4 OR2V1 OR2W1 OR3A1 OR4D6 OR4D9 OR4E2 OR4Q3 OR51E1 OR51E2 OR51I2 OR51L1 OR52A5 OR52B2 OR52B4 OR52D1 OR52E1 OR52E4 OR52E8 OR52I2 OR52L1 OR52M1 OR52R1 OR56A1 OR56A3 OR56A4 OR56A5 OR5A1 OR5A2 OR5AC2 OR5AN1 OR5AR1 OR5AU1 OR5B17 OR5D16 OR5K1 OR5P3 OR6A2 OR6N1 OR6P1 OR7A17 OR7A5 OR7C1 OR7D4 OR8A1 OR8B12 OR8B3 OR8B8 OR8D1 OR8G5 OR8I2 OR8J3 OR8K3 OR9Q2
